Gene lists read by software from the paper's tables and supplementary files (Rummagene). Names were converted to human gene symbols, whatever the organism studied; row order is not kept.

Genes (15): EFHD1 MANBA NRXN1 PHGDH PKD1L2 RNF214 SLC2A1 SLC30A8 SLC5A8 SLC9A7 SNRNP40 ST18 STXBP5L ZNF609 ZSWIM5
Column: mmc6.xlsx-Table_S6-Unnamed_5
Caption: insertion with insertion site PCR, including capillary sequencing of their 5′ and 3′ ends (**Table S6**)  Table S6. List of Somatic Insertions Validated by Site-Specific PCR and Capillary Sequencing, Related to Figure 6“RC-seq information” is as for Table S4. Insertions validated as germ line or not validated are listed in the bottom half of the table. All validated insertions were tumor specific except for the liver-specific example highlighted in Figure S3. “Validation summary” contains information on whether the mutant allele (retrotransposon) and null allele were detected by PCR, the validation result, the sequences of insertion site primers (ISPs) and other primers (OPs), and the combination of these primers producing detectable amplification. “Characterization” includes the capillary sequences of confirmed somatic insertions, TSD sizes, the L1 endonuclease recognition motif, the start position of truncated insertions, and notes regarding the features observed at the insertion site

Genes (50): ALK ANKMY2 BMPR1B BOD1L1 CDH12 CNTNAP4 COLGALT2 COMMD10 CRIM1 DLG2 DNAH11 DNER ERC2 FARS2 FCHSD2 HECW1 HS3ST4 IFI44L KAT2B KLF12 KLHL1 LSAMP MCC MTMR9 NALF1 NBEA NEDD4L OPCML PDE7B PLD5 PPP4R4 PRIM2 PSMA1 RGS7 SCFD1 SHC3 SLC22A15 SLC4A10 SLC9A9 TACR3 TAF3 TBCK TENM1 TMEM140 TRDN UBTD1 VPS13B WDPCP WDR11 ZMAT4
Column: mmc4.xlsx-Table_S4-Unnamed_8
Caption: Please see **Tables S4**  Table S4. List of Full-Length, Nonreference Genome L1 Insertions Not Previously Annotated, Related to Figure 2Column labels are as for Table S3

Genes (73): ADAT1 AKAP13 ALK ALMS1 APLF ARHGAP24 ATRNL1 CAPS2 CCDC91 CCSER1 CNGB3 CNTNAP4 CRYZ CTTNBP2NL CYP27C1 DHDDS DIAPH3 DNAH9 DUSP14 EIF4EBP1 EPSTI1 EVI5 FAF1 FBXO34 FMO5 HS2ST1 IL1RAPL1 LINGO1 LTV1 MACF1 MORF4L1 MRTFB NEGR1 NRG1 NRXN1 NUF2 NUFIP1 NUMB PALM2AKAP2 PARD3B PATJ PDPN PDZRN3 PIGK PLD5 PRDM16 PRIM2 PRKCE PTCHD4 PTPRG RAB11FIP4 RAD52 RCAN3 RFX4 RGS7 RYR2 SH2D4A SIRPB1 SLC9A9 SPATA17 SPEF2 SPOCK1 TANC1 THSD7B TMEM63B UBTD1 UGT8 UNC5C VSX2 WT1 YEATS2 ZNF277 ZNF678
Column: mmc5.xlsx-Random_insertions-Unnamed_5
Caption: Please see Tables S4 and **S5**  Table S5. Nonreference Genome Germline Insertions Validated by Site-Specific PCR, Related to Figures 2 and 3Different tabs are included for a set of 200 random insertions and for a selection of 36 insertions in cancer candidate genes. “RC-seq information” is a condensed version of the same data presented in Table S3 for each insertion. “Validation summary” lists primers and validation results

Genes (30): ALK BCOR CAMTA1 CBL CCNB1IP1 CLTCL1 EPS15 EXT1 FHIT FOXP1 GPHN HDAC9 HMGA2 JAK1 KIAA1549 LMO2 LPP MCC MLLT10 MYH9 NSD3 NTRK3 NUP214 PDE4DIP RAD51B RAF1 RANBP17 SETD2 SH3GL1 SS18
Column: mmc5.xlsx-Cancer_gene_insertions-Unnamed_5

Genes (1948): A4GNT AAK1 ABCA13 ABCA7 ABCB7 ABCC2 ABCC4 ABCC9 ABCG4 ABCG8 ABI1 ABLIM2 ACAA2 ACACA ACAP2 ACE ACER3 ACLY ACMSD ACOX1 ACSBG1 ACSM3 ACSS2 ACTG2 ACVR1C ACVR2A ADAM10 ADAM17 ADAM2 ADAM9 ADAMTS12 ADAMTS16 ADAMTS17 ADAMTS3 ADAMTS6 ADAMTS9 ADAMTSL1 ADAMTSL3 ADARB2 ADAT1 ADCY4 ADCY5 ADCY8 ADCY9 ADGB ADGRA3 ADGRB3 ADGRE1 ADGRG7 ADGRL2 ADGRL3 ADGRV1 ADIPOQ ADORA3 ADRA1A ADRA1B AFAP1 AFAP1L1 AFDN AFF3 AFG1L AFG2A AFTPH AGBL1 AGBL4 AGFG1 AGK AGL AGO3 AGO4 AGPAT4 AGPS AHCYL1 AHCYL2 AHI1 AHNAK AHSA1 AIDA AK5 AK8 AKAP13 AKAP3 AKAP6 AKR1D1 ALDH18A1 ALDH1A1 ALDH1L2 ALDH9A1 ALG12 ALG5 ALG6 ALK ALLC ALMS1 ALPK3 ALS2 ALX1 AMMECR1L AMOTL1 AMPH ANAPC16 ANK2 ANK3 ANKFN1 ANKMY2 ANKRD33B ANKRD55 ANKS1A ANKS1B ANLN ANO2 ANO3 ANO4 ANO5 ANO9 ANP32E ANTXR1 ANXA2 ANXA3 ANXA9 AOPEP AP4E1 AP4S1 AP5M1 APBB1IP APBB2 API5 APLF APOBEC1 APOL3 APOLD1 APPBP2 ARF4 ARFGAP3 ARFIP1 ARHGAP12 ARHGAP15 ARHGAP18 ARHGAP20 ARHGAP24 ARHGAP26 ARHGAP28 ARHGAP31 ARHGAP32 ARHGAP42 ARHGAP44 ARHGAP6 ARHGDIB ARHGEF10L ARHGEF28 ARHGEF3 ARHGEF38 ARID1B ARID2 ARL13B ARL16 ARMH3 ARNT2 ARPP21 ARSB ARSD ART3 ASAP1 ASB1 ASB17 ASB7 ASCC3 ASIC2 ASIC5 ASPA ASPH ASXL2 ATE1 ATF1 ATF3 ATF6 ATP10D ATP11A ATP2C1 ATP5PB ATP9A ATRNL1 ATXN1 ATXN7L1 AUH AUTS2 AXDND1 B3GLCT B4GALT1 BACE2 BACH2 BAGE4 BAZ1A BAZ1B BAZ2B BBS5 BBS9 BCAR1 BCAR3 BCAS1 BCAS3 BCAT1 BCHE BCL2L13 BCO1 BCOR BDP1 BHLHE40 BHMT BICD1 BIRC6 BLOC1S5 BLTP3B BLZF1 BMAL2 BMERB1 BMP2K BMP6 BMPR1B BNC2 BOD1L1 BORCS5 BPIFC BRCA2 BRD8 BRDT BRINP2 BRIP1 BTBD9 BTNL8 BUD31 C16orf78 C17orf58 C1orf87 C1orf94 C2orf80 C8orf34 C9 C9orf85 CA10 CA3 CAB39L CACHD1 CACNA1A CACNA1E CACNA2D1 CACNB4 CACNG3 CADM1 CADM2 CADPS2 CALCR CALN1 CAMK1D CAMK2D CAMK4 CAMKMT CAMTA1 CAP1 CAP2 CAPN2 CAPN7 CAPS2 CARMIL1 CASZ1 CATSPERB CBFA2T2 CBL CC2D2B CCBE1 CCDC102B CCDC117 CCDC122 CCDC126 CCDC138 CCDC148 CCDC170 CCDC171 CCDC172 CCDC47 CCDC6 CCDC77 CCDC91 CCKAR CCN6 CCNB1IP1 CCNC CCNY CCPG1 CCSER1 CD109 CD163 CD276 CD58 CD83 CD9 CD96 CDA CDC14A CDC42BPA CDC42BPB CDC42SE2 CDCA2 CDH12 CDH13 CDH17 CDH20 CDH22 CDH23 CDH4 CDH7 CDHR3 CDK11A CDK12 CDK17 CDK19 CDKAL1 CDYL CDYL2 CELF4 CELSR1 CEMIP CENPC CENPP CENPU CEP135 CEP162 CEP170 CEP44 CERS5 CERS6 CFAP184 CFAP210 CFAP299 CFAP418 CFAP44 CFAP61 CFAP90 CFAP96 CHD2 CHD9 CHMP1B CHMP4B CHN1 CHRM2 CIB2 CIRSR CLASP1 CLCN3 CLEC16A CLEC1A CLMN CLOCK CLTCL1 CLVS1 CMTM7 CMTM8 CNGB3 CNKSR2 CNOT2 CNOT6 CNTLN CNTN1 CNTN3 CNTN4 CNTN5 CNTNAP2 CNTNAP4 CNTNAP5 COG3 COL13A1 COL17A1 COL25A1 COL26A1 COL3A1 COL4A1 COL4A2 COL5A2 COL9A1 COLGALT2 COMMD10 COMMD7 COP1 COPA COPB1 COQ10B CORO2B COX16 COX7B2 CP CPB2 CPNE8 CPPED1 CPQ CPSF2 CRCP CREM CRIM1 CROT CRPPA CRTAC1 CRYBB1 CRYZ CSMD1 CSNK1A1 CSTF3 CTDSPL CTDSPL2 CTNNA2 CTNNA3 CTNNBIP1 CTNNBL1 CTNND2 CTTNBP2 CTTNBP2NL CUL2 CWF19L2 CYB5R5 CYLC2 CYP27C1 CYP51A1 CYRIB CYSTM1 CYTH3 CYTIP DAB1 DACH2 DAPP1 DBX2 DCAF5 DCAF7 DCC DCLK1 DCP1B DCST2 DDX50 DEFB123 DENND1A DENND2B DENND2C DENND3 DENND4C DENND5A DENND6A DGKB DGKH DHDDS DHRS7B DIAPH3 DIP2B DIP2C DIPK1A DISC1 DKK2 DLC1 DLG2 DLGAP1 DLGAP5 DMD DMRT1 DMXL2 DNAAF9 DNAH10 DNAH11 DNAH12 DNAH14 DNAH17 DNAH5 DNAH9 DNAJC3 DNER DNM3 DNMBP DNMT3A DOCK1 DOCK10 DOCK2 DOCK3 DOCK4 DOCK5 DOCK7 DOCK8 DOK6 DPP10 DPP4 DPP6 DPP8 DPY19L4 DPYD DRAM1 DRC8 DROSHA DSC1 DSCAM DSN1 DSTYK DTD1 DTHD1 DTNB DTWD2 DUSP14 DYM DYNC1I1 DYNC1I2 DYNC2H1 DYSF EAF2 EBF2 EDA EDIL3 EEA1 EED EEF2K EEFSEC EEPD1 EFCAB12 EFCAB13 EFCAB3 EFCAB5 EFEMP1 EFHC2 EFHD1 EFNA5 EFR3A EGF EGLN1 EHD4 EIF2AK4 EIF2B3 EIF2S1 EIF3E EIF4EBP1 EIF4G3 ELMO1 ELOVL5 EML6 ENOPH1 ENOX1 ENPP3 ENTHD1 ENTPD5 ENTREP2 ENY2 EPB41 EPB41L2 EPB41L3 EPB41L4A EPB41L5 EPC2 EPHA3 EPHA5 EPHA6 EPHA7 EPS15 EPS8 EPSTI1 ERAP1 ERBB4 ERC1 ERC2 ERCC6L2 ERI3 ERMAP ERP44 ESF1 ESPNL ESR1 ESRRG ESYT1 ETFB ETFRF1 ETHE1 ETS1 EVC2 EVI5 EXOC6 EXOC6B EXT1 EYA1 EYA2 EYA4 EYS EZH2 EZR F13B F5 FAF1 FAM120B FAM120C FAM135A FAM135B FAM13A FAM149A FAM168A FAM174B FAM184A FAM199X FAM81B FARP1 FARS2 FASTKD3 FAT3 FBN1 FBP2 FBRSL1 FBXL13 FBXO33 FBXO34 FBXO47 FBXO8 FCHO2 FCHSD2 FCRL2 FCSK FDCSP FER1L6 FERMT1 FERMT2 FGF1 FGF12 FGF14 FGF2 FGGY FHIP2B FHIT FHL5 FIG4 FKBP15 FLT3 FMN1 FMNL2 FMNL3 FMO5 FNDC3A FNDC3B FOCAD FOXJ3 FOXP1 FOXP2 FOXR1 FRAS1 FREM1 FREM2 FRK FRMD4B FRMD5 FRMD6 FRMPD1 FRRS1L FRY FSIP1 FSTL4 FSTL5 FTO FUT9 G3BP1 GAA GAB2 GABBR2 GABRA2 GABRA3 GABRB1 GABRB3 GABRG3 GALK2 GALNT13 GALNT15 GALNT17 GALNT7 GALNT8 GALNTL6 GANC GAP43 GARNL3 GAS7 GCNT1 GCNT4 GCOM1 GDPD4 GEMIN5 GFOD1 GHR GIGYF2 GINS1 GIPR GJB7 GLCCI1 GLDC GLIS3 GLRA3 GLT1D1 GLTP GMDS GMNN GNA13 GNA14 GNAO1 GNAQ GNPDA2 GNRH1 GOLGA4 GOLM1 GPBP1 GPC5 GPC6 GPHN GPR158 GPX5 GRAMD2B GRB10 GRIA4 GRID1 GRID2 GRIK2 GRIK5 GRIN2A GRIP1 GRK5 GRM1 GRM3 GRM5 GRM7 GRM8 GSAP GSG1L GSK3B GSTCD GULP1 GXYLT1 HACL1 HADHB HAUS4 HDAC9 HDLBP HEATR5A HECTD4 HECW1 HELZ HERC4 HEXA HHAT HHLA1 HIRA HIVEP1 HK2 HK3 HLA-DQB1 HMCN1 HMG20A HMGA2 HNRNPA3 HOOK3 HPD HPS5 HRH1 HS2ST1 HS3ST2 HS3ST3A1 HS3ST4 HS6ST1 HS6ST3 HSD17B12 HSD17B4 HSD17B7 HSDL2 HSPA9 HTR1E HTR2B HTR2C HTR3B HTR7 HYCC2 IBTK ICA1 IDE IFI44L IFNAR1 IFT38 IFT56 IFT57 IFT80 IFT81 IGF2R IL10RB IL12RB2 IL1RAPL1 IL1RAPL2 IL21R IL31RA IL40 IMMP2L IMPACT ING5 INO80C INPP4B INTS2 IP6K2 IPCEF1 IPO11 IQCH IQCJ IQGAP2 IRAG1 ITGA6 ITGA9 ITGB3BP ITGB5 ITPK1 ITPR2 ITPRID1 ITSN1 JADE3 JAK1 JAK2 JAZF1 KALRN KANSL1 KAT2B KAT6A KCNAB1 KCNB2 KCND2 KCNG2 KCNG3 KCNG4 KCNH5 KCNH7 KCNIP4 KCNJ6 KCNK10 KCNK2 KCNMB4 KCNQ1 KCNQ5 KCTD10 KDELR3 KDM2A KDM4C KDM6A KDSR KHDC1 KHDRBS2 KIAA0319 KIAA0319L KIAA0513 KIAA0753 KIAA1217 KIAA1328 KIAA1549 KIAA1549L KIAA1671 KIF13A KIF13B KIF14 KIF16B KIF17 KIF2A KIF3A KIF6 KLB KLF12 KLF7 KLHDC1 KLHL1 KLHL13 KLHL2 KLHL3 KLHL41 KLHL5 KLRG2 KMT2E KRT79 KSR2 L3MBTL4 LAMA2 LARS2 LATS2 LDLRAD3 LDLRAD4 LEPR LGR4 LHFPL3 LIMCH1 LIN52 LIN7A LINGO1 LINGO2 LIPH LMBR1 LMBRD1 LMNTD1 LMO2 LMO7 LMOD2 LMTK1 LNX1 LPAR6 LPIN1 LPP LRBA LRCH1 LRFN5 LRGUK LRIT2 LRMDA LRP1B LRP2 LRP5 LRPPRC LRRC34 LRRC49 LRRC69 LRRC7 LRRC8D LRRIQ1 LRRK1 LRRK2 LRRTM3 LRRTM4 LSAMP LSG1 LTBP1 LTV1 LURAP1 LUZP2 LYN MACF1 MACROD2 MAEA MAGI2 MAGI3 MAK MAMDC2 MAML3 MAN2A1 MAN2B2 MANBA MAOB MAP1B MAP3K14 MAP3K15 MAP3K3 MAP3K5 MAP3K7 MAP3K9 MAPK14 MAPK8IP1 MAPKAP1 MAPKBP1 MARCHF1 MARCHF3 MARCHF6 MARCHF8 MASP1 MAST4 MB21D2 MBNL1 MBOAT1 MBP MBTPS2 MCC MCF2 MCF2L2 MCHR2 MCTP1 MCTP2 MCUB MDGA2 MDN1 ME1 ME3 MEAK7 MECOM MECR MED12L MED13L MED7 MEGF11 MEGF9 MEI1 MELK MERTK METAP1 MFSD1 MFSD8 MGAM MGAT4C MGLL MGMT MIA2 MIDEAS MINDY2 MIPEP MIPOL1 MLH3 MLLT10 MLLT3 MMD MME MND1 MNS1 MOB3B MOB4 MOCOS MON1B MON2 MORF4L1 MOSPD2 MPHOSPH9 MPPED1 MROH9 MRPL22 MRPS23 MRPS28 MRPS35 MRTFB MS4A13 MSH3 MTARC2 MTCH2 MTCL1 MTHFD1 MTHFD2 MTHFD2L MTMR14 MTMR2 MTMR7 MTMR9 MTPAP MTUS1 MTUS2 MUSK MUTYH MXI1 MYH9 MYLK MYO10 MYO1D MYO3A MYO3B MYO5C MYOZ2 N4BP1 NAA16 NAALAD2 NAALADL2 NAF1 NALCN NALF1 NAV2 NAV3 NBAS NBEA NCALD NCEH1 NCK2 NCKAP5 NCOA3 NCOA6 NDFIP1 NDST3 NDST4 NDUFA9 NDUFAF2 NDUFB4 NDUFC1 NDUFS6 NEBL NECAB1 NECTIN3 NEDD4 NEDD4L NEGR1 NEK10 NEK7 NELL1 NELL2 NEURL1 NF1 NFRKB NGEF NHEJ1 NINJ2 NIPAL3 NIPSNAP1 NKAIN2 NKAIN3 NLE1 NLGN1 NLRC4 NLRP1 NMNAT1 NOL4 NOS1AP NOVA1 NOX4 NPAS3 NPFFR2 NPHP4 NPR3 NQO1 NR6A1 NRAP NRCAM NRDE2 NRF1 NRG1 NRIP1 NRXN1 NRXN3 NSD3 NSDHL NSMAF NSMCE1 NTM NTRK2 NTRK3 NUB1 NUBPL NUCLEOLIN NUDT3 NUF2 NUFIP1 NUMB NUP133 NUP153 NUP160 NUP205 NUP210L NUP214 NUP50 NUP93 NWD2 NXF3 NXN NXPH1 NYAP2 OCA2 OCLN ODAD2 OLA1 OPA1 OPCML OPHN1 OPN3 OPN5 OR8U8 ORC5 OSBP2 OSBPL10 OSBPL6 OSBPL8 OSTF1 OTOGL OTUD7A OTULIN OXR1 OXSR1 P4HA1 PACRG PACS1 PACSIN3 PADI2 PAIP1 PAK5 PALLD PALM2AKAP2 PAQR8 PARD3 PARD3B PARP14 PARP4 PARPBP PATJ PAWR PAX3 PCCA PCDH15 PCDH7 PCDH9 PCDHGA1 PCDHGA9 PCGF6 PCLAF PCLO PCNX1 PCNX2 PCNX4 PCP4 PCSK5 PCSK6 PDCL2 PDE11A PDE1C PDE2A PDE4B PDE4D PDE4DIP PDE7A PDE7B PDE8A PDE8B PDGFD PDHX PDIA5 PDIA6 PDLIM5 PDPN PDS5B PDSS1 PDZRN3 PDZRN4 PEBP4 PELI1 PELI2 PEX5L PFKFB3 PGR PGRMC2 PHACTR1 PHACTR2 PHACTR4 PHF14 PHF2 PHF20 PHGDH PHIP PHKA2 PHKB PHLDB2 PHTF2 PHYHIPL PIAS4 PIEZO2 PIGK PIGN PIK3AP1 PIK3C2G PINX1 PITPNC1 PJA2 PKD1L1 PKD1L2 PKHD1 PKHD1L1 PKIB PKN2 PLAT PLAUR PLCB1 PLCG2 PLCL1 PLCXD3 PLD1 PLD5 PLEKHA6 PLEKHG4B PLEKHH2 PLEKHM3 PLPP1 PLPPR1 PLXDC2 PLXNA4 PMM2 PNKD PNPLA3 POC1B POGZ POLB POLR3B POM121C PON3 POPDC3 POU2F1 POU2F3 PPARA PPARGC1A PPEF2 PPFIA2 PPFIA4 PPFIBP2 PPM1A PPM1H PPM1L PPME1 PPP1R12A PPP1R13B PPP1R21 PPP1R3A PPP1R7 PPP1R9A PPP2CB PPP2R2B PPP2R3A PPP3CA PPP3CC PPP4R4 PRAG1 PRDM16 PRDM5 PREX1 PREX2 PRIM2 PRKCA PRKCB PRKCE PRKCI PRKG1 PRKN PRPH2 PRR16 PRR4 PRR5L PRRX1 PRUNE2 PRXL2C PSD3 PSKH2 PSMA1 PSMA5 PSMA8 PSPH PTAFR PTCD2 PTCHD4 PTPN14 PTPRB PTPRD PTPRE PTPRG PTPRK PTPRM PTPRN2 PTPRO PTPRR PUS7 PUS7L PXDNL QPCT QTMAN RAB11FIP4 RAB17 RAB1A RAB28 RAB2A RAB3IP RAB40B RABGAP1L RABL3 RAD21 RAD21L1 RAD51B RAD52 RAF1 RAI1 RAI14 RALA RALGAPA1 RALGPS1 RALYL RANBP17 RAP1A RAP2B RAPGEF1 RAPGEF2 RAPGEF4 RAPGEF5 RAPGEF6 RASA2 RASA3 RASAL2 RASGRF2 RASGRP1 RASGRP3 RBFOX1 RBKS RBM17 RBM25 RBM44 RBM47 RBM6 RCAN2 RCAN3 RCBTB1 RCBTB2 RCL1 REC114 RECQL REEP3 RELB RELL1 RELN REPS1 RERE RESP18 RFX3 RFX4 RGS6 RGS7 RGSL1 RIC1 RIGI RIMS1 RIMS2 RIN3 RMDN2 RMDN3 RMND1 RMP64 RNF150 RNF17 RNF180 RNF213 RNF214 RNF216 RNF217 RNF220 RNF24 RNF32 RNGTT RNLS ROBO1 ROCK2 RORA RPA2 RPH3AL RPN2 RPS12 RPS6KA2 RPS6KA5 RPSA2 RSAD1 RSRC1 RSU1 RTF1 RTL4 RTN1 RUFY1 RUNDC3B RWDD1 RXFP1 RXFP2 RYK RYR2 RYR3 SACK1B SACK1F SAMD12 SAMD4A SAR1B SART3 SASH1 SASS6 SAXO1 SBF2 SCAMP2 SCAPER SCEL SCFD1 SCFD2 SCG5 SCGB1A1 SCHIP1 SCIN SCMH1 SCML2 SCN5A SCN8A SCOC SCPEP1 SCRN1 SCTR SCUBE2 SDCBP SEC11C SEC22B SEC23A SEC24B SEL1L3 SEMA3A SEMA3C SEMA3E SEMA4F SEMA6D SENP5 SEPTIN7 SERPINB5 SESTD1 SETD2 SETDB2 SF3A3 SFI1 SFTPB SGCD SGCZ SGK3 SGMS1 SGPL1 SH2D4A SH2D4B SH3BGRL2 SH3GL1 SH3GL2 SH3GLB2 SH3PXD2B SHANK2 SHANK3 SHC3 SHC4 SHOC1 SIDT1 SIGLEC5 SIK2 SIK3 SIM1 SIPA1L2 SIRPB1 SIRT3 SKAP1 SKAP2 SLC10A7 SLC12A6 SLC16A1 SLC16A10 SLC16A7 SLC17A5 SLC19A2 SLC1A2 SLC22A15 SLC22A9 SLC24A3 SLC25A21 SLC25A46 SLC26A3 SLC27A6 SLC28A1 SLC2A1 SLC2A13 SLC30A8 SLC30A9 SLC35F1 SLC35F3 SLC38A6 SLC38A9 SLC39A11 SLC39A6 SLC43A2 SLC44A1 SLC44A3 SLC44A5 SLC4A10 SLC4A4 SLC5A8 SLC6A3 SLC7A7 SLC8A1 SLC9A7 SLC9A9 SLCO1A2 SLCO1B1 SLCO1B3 SLCO3A1 SLCO4C1 SLFN12L SLIT1 SLIT2 SLIT3 SMAD9 SMARCC1 SMG6 SMOC2 SMU1 SMURF2 SMYD3 SNAP91 SND1 SNED1 SNRNP40 SNRNP70 SNRPA1 SNRPG SNTG1 SNTG2 SNX1 SNX10 SNX29 SNX30 SNX4 SNX8 SNX9 SOBP SOCS5 SORBS2 SORCS1 SORCS2 SORCS3 SOS1 SOX13 SOX5 SOX6 SPAG16 SPAST SPATA16 SPATA17 SPATA18 SPATA7 SPATA9 SPATS1 SPATS2 SPATS2L SPECC1 SPECC1L SPEF2 SPICE1 SPIDR SPINK14 SPIRE1 SPOCK1 SPTBN1 SPTLC2 SQLE SREBF1 SREK1IP1 SRGAP2 SRP54 SRP68 SRPK2 SS18 SS18L1 ST18 ST3GAL3 ST6GALNAC3 ST7 ST8SIA1 ST8SIA6 STAB2 STAC STAG2 STAM STARD3NL STARD9 STAT2 STAT4 STK32A STK33 STMN1 STMP1 STON2 STPG2 STPG4 STRN3 STT3A STX8 STXBP4 STXBP5L SUCLG2 SUGCT SUPT3H SUPT5H SUZ12 SVEP1 SWAP70 SYCP1 SYN2 SYNE1 SYNE2 SYNE3 SYNPR SYNRG SYT1 SYT14 SYT3 SYT9 SYTL3 TACR1 TACR3 TAF11 TAF2 TAF3 TAFA2 TAFA4 TANC1 TANC2 TANGO6 TARBP1 TASP1 TATDN1 TBC1D1 TBC1D22A TBC1D5 TBCK TBL1XR1 TC2N TCF4 TCF7L1 TCP11L2 TCTN1 TDRD5 TECRL TECTA TEF TEKT1 TENM1 TENM2 TENM4 TERF1 TERF2 TES TGFBRAP1 TGM6 THADA THAP12 THRB THSD7A THSD7B TIAM1 TIAM2 TJP2 TLCD2 TLL2 TLN2 TLR5 TMC1 TMCC3 TMEFF2 TMEM117 TMEM131 TMEM132C TMEM132D TMEM135 TMEM140 TMEM165 TMEM232 TMEM26 TMEM41B TMEM51 TMEM63B TMEM71 TMIGD1 TMLHE TMOD3 TMPRSS11F TMTC1 TMX1 TNFRSF10D TNIK TNKS TNNI3K TNPO2 TNRC6C TNS3 TOM1L2 TOMM7 TOPAZ1 TOX TP63 TPD52L2 TPST2 TRAPPC12 TRAPPC3L TRAPPC9 TRDN TRHDE TRHR TRIM2 TRIM36 TRIO TRMO TRNAU1AP TRNT1 TRPC1 TRPC4 TRPC5 TRPM3 TRPV1 TSC2 TSC22D2 TSHR TSHZ2 TSLIG3B TSPAN11 TSPAN12 TSPAN8 TSPEAR TTC1 TTC13 TTC17 TTC19 TTC28 TTC7B TTLL11 TTLL4 TTN TTPA TUB TUBB6 TUBE1 TULP3 TUSC3 TWSG1 TXNL4B TYW1 UBE2E2 UBE2E3 UBE2N UBE2Q2 UBE3B UBE3D UBN2 UBQLN1 UBR2 UBR4 UBTD1 UBXN2A UBXN7 UCK2 UEVLD UGT2A1 UGT8 ULK4 UNC13C UNC5B UNC5C UNC79 UNC80 UPF3A UQCC1 URB1 URI1 USH2A USP25 USP28 USP33 USP35 USP38 USP47 USP6NL UST UTP4 UTS2B UTY UVRAG VASH2 VAV3 VEPH1 VGLL4 VIT VNN1 VPS13B VPS13C VPS13D VPS35L VRK3 VSX2 VTI1A VWA8 VWDE VWF WASF1 WBP1L WDPCP WDR1 WDR11 WDR17 WDR26 WDR27 WDR31 WDR41 WDR45B WDR5 WDR64 WDR7 WDR70 WDR72 WDSUB1 WNK1 WRNIP1 WT1 WWC1 WWOX WWP2 XDH XKR3 XKR4 XPR1 XYLB XYLT1 YEATS2 YWHAZ ZBTB20 ZBTB38 ZBTB44 ZC2HC1A ZC3H7B ZC3H8 ZC3HAV1 ZCWPW2 ZDHHC14 ZDHHC17 ZFHX3 ZFPM2 ZFYVE19 ZFYVE9 ZHX1 ZKSCAN8 ZMAT4 ZMYND12 ZNF141 ZNF146 ZNF200 ZNF207 ZNF236 ZNF273 ZNF277 ZNF28 ZNF292 ZNF365 ZNF385B ZNF385D ZNF404 ZNF423 ZNF43 ZNF454 ZNF461 ZNF471 ZNF474 ZNF529 ZNF566 ZNF609 ZNF624 ZNF652 ZNF667 ZNF678 ZNF704 ZNF718 ZNF737 ZNF777 ZNF778 ZNF793 ZNF804A ZNF804B ZNF81 ZNF827 ZNF836 ZSWIM3 ZSWIM5 ZSWIM7 ZZEF1
Column: mmc3.xlsx-Table_S3-Unnamed_8
Caption: F, female; M, male. Please see Tables S2 and **S3**  Table S3. Complete List of Nonreference Genome Insertions Detected by RC-Seq, Related to Table 1“Sense start” and “Sense stop” refer to the start and stop positions of an RC-seq read cluster arranged in sense to the genome. “Antisense start” and “Antisense stop” refer to a cluster arranged antisense to the genome. Examples with sense and antisense RC-seq clusters depict simultaneous 5′/3′ detection of an insertion. “Pooled blood” lists whether the insertion was detected in previously published pooled blood RC-seq (Baillie et al., 2011). “Donor sense” records the retrotransposon consensus start position (base 0) of sense insertions (negative values or 0) or the stop position of antisense insertions (positive values). “Donor antisense” records the retrotransposon consensus stop position of sense insertions (positive values) or the start position of antisense insertions (negative values or 0). “Private” is yes (Y) if an insertion is only found in one donor and not in pooled blood or an existing database. “Annotation” records the tissue in which an insertion was detected (T/NT: tumor and nontumor liver, T: tumor only, NT: nontumor only). For instance, a tumor-specific insertion would be annotated as Y for “Private” and T for “Annotation.”

Paper: PMC3898742
